Paper: PMC9768497 (part 1 of 8)
Gene lists read by software from the paper's tables and supplementary files (Rummagene). Names were converted to human gene symbols, whatever the organism studied; row order is not kept.

Column: Table1.xlsx-S1-Supplemental_Table_S1_List_of_differentially_expressed_genes_in_Atg7-KO_and_WT_groups
Caption: Click here for additional data file
Genes (1182): SP140, CAB39, TRAF4, SDF2L1, ALDH2, ITGA7, TAFA3, SNX21, SYN1, BCL2L2, RIN1, MLPH, LAPTM5, CD302, GGT5, CAPG, SPTB, CFAP184, ANKEF1, MAGEA3, GPR158, SNRPE, PAOX, PTPRR, AP4S1, TMSB4Y, SAMD3, ZNF853, NRK, PLAAT4, G2E3, GDNF, S100A3, RAB27B, PSMA6, IKBKE, PODNL1, LTV1, RTRAF, ROBO4, SNAI1, SSR4, MMP9, ACAA1, TAF10, PDGFC, SEMA7A, CD163L1, DUSP10, SPINT1, CHI3L2, RASSF4, CLDN14, RAB13, VDR, PARD6B, HIRIP3, SCARF1, ASB9, BMPER, DHRS2, PTPRN, FAM167B, PGP, GPRIN3, RP2, SPRY4, POU2F2, MAP2, STARD10, SLC45A1, CYP26B1, ID1, FKBP10, SRSF8, CD82, EIF2S1, CSTB, HLA-A, THBS1, CYP2S1, DNAJB2, UQCR10, NET1, JPT1, MMD, GPR37L1, SH3KBP1, UBTD1, IL24, PTPRE, DOK1, CSF2RA, CD58, TFPT, LTBP2, ADORA1, TINF2, TRNP1, NAT14, LUM, HCFC1R1, MRPS34, POLR2L, NFATC2, SERPINE2, HS3ST3B1, TNFSF15, ATP5ME, TMEM158, RINL, PTX3, PDZD2, LIMK2, CLDN1, EMC9, ZBTB8B, LTBP1, RTL5, H2BC12, P2RX4, PLK3, NHERF2, PSMA7, JADE2, PAQR5, C1orf115, RAB39B, HHIPL2, COL16A1, RAPGEF3, PHLDA1, MARS2, PAGR1, TRHDE, AMN1, ZNF488, FIS1, CBLN3, ITGB8, NPAS2, HECTD1, GPSM3, ISM1, NDST3, MMP17, P2RY6, NOVA1, MFSD2A, USF1, IL1B, FBLIM1, MAP4K2, KBTBD11, MXRA8, ELK3, PAPSS1, SLC43A3, PABPN1, SLC22A4, KCNK2, STRA6, ZP3, SYT1, NMNAT2, SLC20A1, HAUS4, IL1R1, EVC2, MRM1, LAMC2, SCG5, POLE2, COL6A3, ZC3H12D, MAP6, TM9SF1, SERPINB10, COX6A1, CPE, ZNF662, LAMB1, PCDHB3, XDH, NOP9, TCF7, SSTR2, SMIM3, ARL14EPL, ZNF792, IRAK2, ITGAM, VKORC1, ATP6V0B, GCOM1, CA8, TMEM169, RRAD, CEBPD, INSIG1, SLC1A3, PLEKHG4B, PLAG1, RPP25, SLC18B1, APOE, COX8A, PTGIR, ASB13, PDCD5, TMEM150A, IL7, SPAG7, UQCC3, MTFP1, SRSF9, NDUFAF4, B3GNT8, BTC, UNC13D, SPATA6L, NDUFAF3, NACAD, PARK7, ATRAID, SEMA6A, TMEM132A, DYNLT3, PTGER4, SPINT2, SBSN, SYNJ2, FMO3, MTHFD2L, NKX3-1, OAS2, LYPD8, RNF25, CXCL1, NLRP1, POLE4, PARP10, CSRNP1, FBXO44, FAM20C, BTBD19, CCL2, LTBP3, MAP3K5, TP53I13, RASSF10, SLC26A6, DPYSL5, KCTD12, IGFBP6, PTPN20, LEMD3, DTD2, HIVEP3, MFAP2, UQCRC1, PIP4P1, DMAC2L, MYEOV, APOC1, NES, FKBP2, MEOX1, EBI3, CRABP2, RASL10A, STC1, CYP1B1, NRXN1, HMSD, CATSPERQ, CREG1, OST4, SLC33A2, PLAT, COL4A6, PLEKHA6, ATAD3B, LRRCC1, POLR3K, TSC22D1, BEND6, RPL26, KCND1, DUSP6, P2RY2, CDH24, PINK1, MGLL, DUSP4, CRYBG2, PLPP4, OASL, MBIP, ZCWPW1, ARMC9, PRDM8, SLC6A15, LOXL4, SAMD14, AGA, CDA, SH3BP1, CPEB2, KHNYN, SERPINB8, GALK1, LANCL3, TBX3, POLD4, IL18, HOXB13, RFTN1, FOXG1, WNT16, CCNA1, GPX3, SOX5, RPA3, MIB2, GTF3C6, MUTYH, GARIN1A, ACAP3, SUSD1, TLR2, SAA2, FAU, IDI1, SH2B3, ERN1, STEAP1, C14orf119, UGT2B7, IL15, NKX2-6, ARHGAP5, KLHDC2, CA13, SCFD1, IL31RA, CCNB3, GNG2, TSHZ3, ABLIM3, TRIB1, NEDD8, CLDN16, ZC3H12A, GBP2, SSC4D, LRR1, ADGRB2, E2F5, TRMT112, C6orf141, TGFBR2, PPP1R3F, TMX1, PNMA1, AMZ1, SYTL5, DGCR6L, KIAA1217, GPS2, WNT5A, SLC38A4, HYAL2, SH3TC2, PGBD5, SAV1, PSME2, SMAD7, DTX4, NDRG1, HMGA2, PSME1, CDCP1, PLAU, FBXO2, RGS17, TSR3, SH3TC1, PACSIN3, MRPS21, CSF1R, VNN1, ACOT1, ANXA10, RHOF, MLLT11, ANPEP, ANXA8, KCNS3, DRC10, GPR39, AKR1C3, NT5E, PPIF, SNCG, OCIAD2, HTRA3, TTC9, SLCO4A1, PTDSS2, METTL25B, CRTAC1, MAN1A1, APEX1, ELMO3, PCOLCE, SPSB2, IRF3, ANKRD7, MOV10L1, FAM43A, CYTH1, TLE3, SERPINB7, WFDC3, CLN8, TMEM9, RUNX2, IFIT2, NFATC4, AMIGO2, ISG20, ECI2, TLR4, GNG11, GREM1, C6orf58, TMTC1, TUBA4A, LAGE3, FAM241B, ICOSLG, ITGA2, H1-0, STYK1, APOBEC3F, MGAT2, C1orf35, ARHGAP18, ISLR2, TPK1, GCLM, LAMA5, FMN1, PPM1M, NKX3-2, VCPKMT, ALOX5AP, GPR4, CAMK2A, PTHLH, MED11, SHROOM2, FGF2, VGF, TMEM119, RILP, DACT3, TEX15, HIC1, KRT79, PLEK2, DHRS4L2, ERP29, NPAS3, RILPL2, TNFSF12, GGH, C14orf93, NTM, RPS19BP1, SERPINF2, LRRC45, B4GAT1, PSMC6, IFI44, PIWIL2, PML, SEPHS2, GPR68, IGFBP4, OCEL1, PLPP3, LHX1, AKR1A1, FABP6, TIMP3, ZNF581, GNG4, SRPX2, MERTK, EBPL, RCHY1, SHC4, LAMP3, PDE4D, FAM133A, AJUBA, GMPR2, FGGY, SNRNP35, SIGIRR, ARSI, MSC, SH2D2A, NOG, SPTSSA, HSD17B7, MAML3, NICOL1, TCIM, TNFRSF11B, PRSS3, MOB3B, CFL2, BATF3, IFI44L, NUDT16L1, FBXO27, LPCAT2, XK, AVPR2, MID1IP1, HINT1, MAGED4B, ROBO3, TMEM70, TMEM147, INO80C, TMEM219, MALSU1, MAGEH1, PTPRK, F2RL1, TSSC4, PIK3CD, ATL1, NDUFA1, FYB1, MANF, TWIST2, CEP19, TMEM52B, PRORP, IL32, MAFF, PPP2R3C, BICC1, PCDHGC5, PPIC, SERPINB2, PSMB9, NAMPT, SPN, SPRY2, PRICKLE2, PRDM1, CYBA, ARL6IP6, P4HA2, IGFN1, PNKD, CD151, PRDX5, SOX9, DHRS1, PMEPA1, NPC2, PTGS2, NRP2, CXCL2, NSUN7, PSENEN, IRS1, TRPM2, XRCC1, WNT7B, THTPA, C1orf53, GGT1, BCL2A1, RPS29, TRIM36, SLC7A7, CXCL6, MSMO1, TSPAN6, PTGER2, DTYMK, CENPX, RGS9, G0S2, KRT10, DUSP15, CCDC9B, SERINC2, DNAI4, SLC35G2, CYP11A1, ARF6, MLKL, NKX6-1, TWF2, LCP1, KCNK1, CCDC3, CYP2R1, TCAP, PID1, ADGRE1, HCN4, TMEM14B, S100A16, FADD, TMEM102, HOXA5, PCDHGA4, GLS, TMEM92, PLA2G4A, TGM2, RPL36AL, IFI6, RANGRF, MGAT4C, ISCU, NFKBIZ, ASPHD2, SLC22A3, NRP1, ZNF511, CCDC71L, CEBPB, SLITRK4, XKR4, EHD3, TBC1D10A, ARHGAP45, SQOR, KRT16, SEC23A, HAPLN3, PSMA1, MRPL15, RAB3A, CAVIN3, COL15A1, IP6K3, MAP2K3, TMED9, SLC25A37, DAD1, CD14, AFP, HMGCS1, TMEM132D, ATP2B1, FOXA1, C1orf122, PRXL2B, OPN3, KRT81, GATA3, PHETA1, MMP14, LFNG, NEGR1, GABRA3, ETV4, NFKBIA, HDDC3, NUBPL, PCDH1, PGF, CSF2, PDE4B, UCN2, GPR3, CYTL1, PPT2, FCHO1, ABTB2, FOXD4L1, INA, TPCN1, COL17A1, PTPRU, LAT2, MPC2, HR, CASP8, CARD6, CPED1, MMP7, FRMD6, SH3RF3, ABI3, OSCAR, TSPOAP1, EMC6, CHST2, NIPAL4, COL8A2, ISG15, PDLIM3, DMAC1, CACNG7, ASS1, CD74, CDS1, GPR137C, FBXO33, MYRF, ERO1A, CXCL5, RHOB, PMAIP1, TCEA2, CLP1, TRIM6, KDR, GIP, S100A4, ATRNL1, CRYBG1, STOML1, GEMIN2, KIFC2, SNAP25, RABGGTA, DHRS4, NYAP1, DSE, HOOK1, MILR1, TLX2, PHLDA2, PRLR, USE1, ANGPTL4, FUT8, ADO, FZD9, LTB, GRIK5, LSM6, COLEC12, SLC2A6, C1orf54, SLC37A2, DDRGK1, STEAP3, CSGALNACT1, YDJC, ADAMTS3, PTGS1, NETO1, SAMSN1, RRAS, CNPY4, SNX6, SMAGP, LGALS3, LACC1, ZNF771, BAD, PTGES, PLB1, CTSS, ARHGEF40, EVA1B, CLIC2, SNRPA1, KRT17, MRPL34, STK32B, JPH4, HS3ST3A1, PGLS, STAMBPL1, HOMEZ, ZNF704, CHCHD10, ANTXR2, TSPAN2, HHIP, LPCAT4, ADRA1B, ANXA6, CYP2J2, LIF, H3C6, GXYLT2, CFAP68, SRPX, FEZ1, METRN, CHCHD7, DUSP5, PSD4, CXCL8, CARD16, VAMP5, WTAP, OLR1, FADS1, PTPN22, TMEM156, SYT11, ATP10B, SLC39A14, METTL23, FKBP3, AFAP1L1, ABCC3, F2R, GFPT2, ELF3, APH1B, ADGRE5, NUDT11, PEX6, APOL3, SH3PXD2A, CCL7, SRP54, GALNT6, NFKBIE, ADGRF4, ARHGEF16, PECAM1, CEP15, LRIG1, CENPS, HTR7, TMEM256, ROMO1, RASSF2, KRT86, ZNF517, PRXL2A, HMGA1, TRIM39, CLDN3, CZIB, IDH1, EMP1, PTK2B, S100A2, MRPL36, APOL1, ADAMTS12, HIGD2A, MYLK4, C1QTNF1, SDHAF2, TAGLN3, TMEM86A, MAST4, RABAC1, CHD4, COQ5, PRMT5, NUTM2D, YIF1B, IL6, MRPL52, DGAT2, SLC15A3, TRIB2, MYH15, ENO3, CSDC2, PGCKA1, MAGEA10, PBDC1, CCDC69, ANXA3, SIPA1L2, TIE1, IFIT3, PLGRKT, IRF7, CSF3, TMEM208, RASGRF1, RARRES2, INAVA, AQP3, RPS21, LPXN, MX2, RBM47, STRN3, SDC3, ORAI3, CADM3, MAGEA6, EMC10, AP1G2, OXA1L, TMEM200A, PRRX1, GPR143, H2BC11, GNGT2, DOCK4, NETO2, TIMP1, ADORA2B, LIPG, CACNA1G, STX1A, MRPL14, RGS20, FAP, ARTN, VEGFB, EHBP1L1, LRP10, MDH1B, SARAF, ARG2, NIN, ANXA8L1, NOTCH4, SOD2, MPZL3, DACT1, FANCM, NHSL2, CTHRC1, TMEM258, OTOGL, BEST1, ITGA1, NDUFA12, VASH1, TMCC3, SLC44A5, NQO1, MISP, DCAF11, CASP1, MYZAP, F11R, MZT2B, LAMB3, ARMCX2, NOX4, TRIM16, DUSP23, SLC11A2, ITM2C, CDC42EP4, KCNN4, DNER, PSMB8, KIF21B, BRMS1L, ADAM8, EPM2A, KCNJ15, AKR1B1, REPS2, GOLGA7B, JUP, CXCL12, BEND4, CITED4, ANTKMT, IDS, MGST3, CHSY3, PWP2, AMPD3, NRG1, CXCL3, LAMA1, HSPA6, PSMB5, ITGA11, GPAT3, FNDC10, TINAGL1, EHF, MIA2, IL4I1, SLC35F2, SNRPG, FGF17, COQ6, RNF32, NBL1, TUBB2B, EPHX4, DNAAF2, IFIT1, ARL14, CPNE8, HTATIP2, FZD8, CD63, TLR6, CFB, EXOC3L2, SDR39U1, RUBCNL, DRC8, HPCAL1, RAB42, ERH, UQCC2, RPS12, BMF, PDLIM4, IL18R1, GBP5, H2BC5, HSPE1, ANK3, ZNF688, FHOD3, SNN, LRRC75B, ZNF354A, SOX7, ISOC1, MAP4K5, PRICKLE3, LOXL3, ADAM22, ZNF620, COL24A1, PPP1R35, RNF152, JCAD, LRFN5, MTHFS, INHBA, ETV1, SLC2A4RG, KLRC2, CHST11, QDPR, IL11, OAF, TNIP1, APOBEC3G, NDUFB2, NRROS, B3GNT5, DPP4, MVP, FGFR4, APCDD1L, PKIA, AOAH, POPDC3, RGS14, SACK1A, SQLE, STK16, MRPL12, ATP13A2, PCSK1N, ISCA2, PARP8, ZNF608, TNFRSF21, GRIN2D, RELB, ZNF22, ENPP2, TIGD5, INTS15, TMEM59L, FAM3C, PCDHB8, PQBP1, NDRG2, ADAM15, BIN1, CTSW, PAK3, PHEX, SOCS1, BRICD5, MAFK, FLT1, SLC22A15, FKBP1C, XTBD1, TXNDC17, CNIH3, PSMB10, ITGB5, VANGL2, GNPNAT1, NGDN, KYNU, NTHL1, ING5, MOCOS, MYL6, ARPC4, ZNF697, FKBP1A, HLX, TIPE3, IL7R, LRRC8C, LMCD1, C3, HTRA2, SPTLC3, PHLDA3, TNIP3, SAC3D1, OLFML2A, FAM177A1, TGFBR3, S100A6, LIMD2, QPCT, DMD, N4BP3, CLIC3, TNFAIP8, DPF3, CCDC88B, LPAR3, SNCA, RADX, FTH1, ZNF729, EAPP, CCDC28B, NRCAM, PMVK, CYP51A1, IL1A, MYL6B, RDH11, TP53I3, SMOX, EMP3, ACOT2, EDNRA, TENM1, PAX8, SFRP1, CLDN23, EFNA1, IGFBP7, CHST7, CEP43, ZBTB12, FOXD4, CENPB, TNFAIP3, IER3, TCEA3, GAP43, ZNF30, COL7A1, AZIN2, ADRB2, MAGEC2, HES1, MMP2, SCAND1

Column: Table1.xlsx-S1-Unnamed_1
Caption: Click here for additional data file
Genes (1424): THTPA, MED13L, SEC23A, HTR1D, TMEM139, ASAP3, MBTPS2, FBXO27, CXCL5, ESR2, LRFN5, KNOP1, SFR1, JADE2, PCDHGA4, SETBP1, TNIP3, ZNRF2, KLRG2, DPF1, NOTCH4, ANKRD18B, TNIP1, CAMK4, HOOK1, TLR4, IL18R1, POU2F1, STYX, HTT, DOCK4, ZNF532, MIGA1, DCP1B, POLK, PAGR1, IFI44L, FZD3, SLX4, HIVEP3, KDR, ITGA2, PLCE1, CFAP20DC, L2HGDH, ZMYM6, LAMP3, SPATA7, ORAI3, CFAP251, LRP4, MYO18A, TEC, LRP1, GBP5, DCHS1, XPR1, PCDHB2, KANSL3, DRP2, DMD, SCUBE3, GGT1, ERMP1, SLC25A37, HPCAL4, KMT2D, TCOF1, CSF2, EMP1, PTGIR, C1orf115, LRBA, GK, ZNF668, CRMP1, XDH, CCDC88A, GRHL3, TIMM21, PPP1R12A, PDGFD, OLFML2A, NF1, ZNF347, TLR3, ZSCAN20, CYP2S1, ZNF70, GABRQ, KCNK6, LAPTM5, CCDC148, DUSP18, PGM2L1, ANKRD26, CTHRC1, LRRC45, SAXO6, ARHGAP18, ZBED8, SASH1, XPC, NEDD4, NUMB, ZNF214, QPCT, ISM1, CFL2, PCDHGC5, KREMEN1, CA13, PTPRK, PHF3, COL7A1, ARAP1, ZNF311, NRROS, ROBO1, CCND3, B4GALT6, SNX15, PSME1, KLF12, TCEA3, DENND1B, IFNE, CADM3, GAREM1, SCG5, KIF16B, RAPGEF2, ITGA11, CASK, AGO1, THAP6, FHOD3, IL7, TNS3, PHF8, CYSRT1, PKIA, NFATC3, MYO9A, AP5S1, RRBP1, ZMYM1, SLCO3A1, DERA, PLAG1, SRSF8, PCDHAC2, WNT7B, TIGD6, DIAPH2, PGBD1, EPS15, SAA2, NBEAL2, ZNF681, AGAP1, ZNF611, IRF2, ARSB, EPSTI1, NPR3, ALDH3A1, S100A5, MAP3K5, RIMS2, CCDC15, FURIN, LIPG, PDS5B, HR, SPTLC3, GLYATL2, CHIC1, IL1R1, CEP57L1, EMILIN1, CPLANE2, FAM13A, SERPIND1, CREG1, PODXL, FAM161B, HOMEZ, IGSF3, ZDHHC20, GNPNAT1, CCDC69, ZFP14, ZNF445, CGB7, SIPA1, EPB41L5, PLAU, RASAL2, TRHDE, PACSIN3, NHSL2, MAP3K12, ZNF488, ABHD15, PLA2G4A, EFR3A, COBLL1, PITX1, DCP2, HECTD1, PALM2AKAP2, RAB39A, CCDC134, ZFHX4, COL6A3, IL6, STXBP5, NHS, MOCOS, DENND3, SLITRK4, GPR87, MN1, DDX60L, PCNX2, ZC3H10, PRSS3, ZNF792, ADGRA3, SLC48A1, AKAP6, RANBP6, CYP2R1, METTL27, LARS2, S100A16, ZNF217, TINF2, ALMS1, NOVA1, ADGRG2, BCL9L, AASS, RAB42, TRAPPC8, CDK14, ZNF793, ZNF300, ZYG11B, SOX5, POLM, STEAP1, WDR27, ARHGEF35, NBEAL1, SNX19, FIGN, LZTS1, KHDRBS3, SLC46A3, DNAJC18, BMPER, ATG2A, PTPN14, GABRA3, MIS18BP1, TIMP1, DNAJC16, WDR91, RUNX2, AKR1C3, ZNF607, ERO1A, UCN2, SEMA7A, SPTBN1, PATJ, TOMM40L, CDC50A, ARAP3, HCFC1, RPGR, HERC5, ZNF417, ABCB9, ETV6, LRRC8C, HSPA4L, STAMBPL1, TAPT1, TENM1, EHBP1, MTOR, SLC22A3, CELSR2, ZNF552, BAZ1A, SNX6, ZBTB42, CDH24, TIGD2, USP48, ALG9, ITCH, PLPP3, IFIT3, MRPL49, PARP8, OAS3, ITGA4, KCNN4, VILL, FGF2, PRKCQ, OSBPL3, EMC10, SAMD5, LAMB3, PTK2B, IFI44, REPS2, SLC12A2, AKR1B1, COL9A3, DNAJB5, ANKEF1, NDUFV2, PDGFC, LPAR3, WDR7, BEND4, BCL2L2, CYTL1, IL11, LRP10, P2RY2, TNFRSF14, CACNG7, ABLIM3, SYT14, IGFBP4, SLC35F5, ZKSCAN7, TTC12, DUSP19, HAS2, NAA40, ZBTB8B, BRWD3, DICER1, TMEM229B, ZNF528, SOX7, RBM47, ATPSCKMT, DIP2B, TCF7, DMAP1, KIF5C, TMTC3, VPS13B, GPR158, CDS1, CENPI, DORIP1, ZNF695, ETV1, MOCS1, NTRK1, ZNF81, B3GNT7, LYST, ZFYVE26, ZNF226, FAM120C, PGPEP1, DMXL2, CC2D1B, NT5C1B, SYNM, FEZ1, NGFR, XK, OPHN1, FTH1, SLC9A7, JAK2, LPIN2, BAZ2B, LEPR, PPCDC, TCIRG1, ITGB3, NDRG1, SULF2, POLE2, CLCN3, PSD3, GNG2, SAMD3, NIN, CCDC71, GPR4, SEMA3F, RAPGEF3, PBRM1, RNASEL, CHD4, HNF4G, KLHDC2, NECTIN3, FKBPL, JCAD, CSGALNACT1, SNCG, ARHGEF10, PDP1, ANK1, ARHGEF19, SH3PXD2A, EDEM1, CHPF, KIF3A, TMEM132D, MAP4K5, WDFY3, PCDHGA11, TLR6, PTGES, TMEM178B, TBC1D19, SRPX2, ARFGEF3, GPD2, PRKAA2, SNX21, TIAM1, TRAPPC6B, DNMBP, TUBGCP5, ETNK2, KIAA1549L, NEMF, PROKR1, OAS2, LIMK2, MMACHC, GDF15, ARID1B, CXCL12, NETO1, MAP1A, PRKDC, GM2A, MOB3B, PSD4, DHFR2, KLHL27, MTM1, ADGRB2, GPR137C, ZNF775, DUSP4, MCM3AP, GLCCI1, CSF1R, DNAJC27, ERAP1, PPP1R3E, SYNE2, PITPNC1, C7orf25, ANKRD28, CYP2J2, TRPM7, LINGO2, KRT17, VPS13D, ENTPD5, AMACR, TRMT1L, STEAP2, ARHGAP24, DGKA, CSF3, ADAT1, OTUD7B, MEIS1, PCDHGC3, ARID4A, QRSL1, TSPYL5, ABRAXAS1, EPHX4, ADCY9, HUWE1, EHF, HAUS4, ARFGEF1, OASL, RFX3, DPYSL5, CCDC136, PODNL1, BMF, AAK1, APPL2, CDKL1, DHRS2, OCIAD2, CPLANE1, TTC8, CHSY3, RASSF10, PPP2R3C, DGLUCY, SPAST, EIF3C, ANXA8L1, ZNF624, NANOS1, PLEKHH2, NOS1AP, ACTBL2, LRP2BP, STOM, MLPH, FAM13B, ADGRG6, PCDHB3, DDHD1, SOS2, TBC1D10B, PPP2R2C, SDCCAG8, BCL2, B3GNT8, INAVA, ZMYND8, TRIM33, LACC1, NT5E, AQP11, FLNB, CHML, SHROOM1, GEMIN2, TPBGL, SLC29A1, ZNF608, KIF13A, SHC4, TIPE3, ZNF225, SLC4A4, C13orf46, PTGFRN, MAN1A1, KAT14, COLEC12, DDR1, NMNAT2, PAFAH2, ETAA1, TMED8, ARL17A, NEMP2, CLDN1, SPG11, CHMP4C, LTBP1, VASH1, LNPEP, ZCCHC2, CDIN1, LRRCC1, DMAC2L, EMSY, ARMCX2, HMCN1, FAP, SLC12A6, LSP1, KIAA1755, EXTL3, OAF, CD74, ZFP3, PRRG4, EP400, TCIM, HPS5, MFAP3L, SLC35E3, STIM2, ADGRF5, GASK1B, ARID2, ZNF43, IL12RB1, LGALS3, PIK3CD, HDDC3, SLC10A7, ATP11A, ZDHHC17, RGS17, FGD4, LAMC2, ZNF638, JPH4, TRPM2, TRRAP, ZHX3, RDH11, KIAA1671, JARID2, SRD5A3, DLL3, DOCK5, FAM20B, ANKAR, INPP4B, EVC, CLCA2, PDLIM3, BEST1, MIA2, ZNF341, PPP3CA, LAMC1, ATG16L2, PARP10, EPB41L1, MMP2, ASTN2, MAML3, LRP11, KYNU, GPR143, PDE4C, DSC2, RBM41, UTRN, RAD54B, RAB27B, DAAM1, FPGT, PSMB9, MYO1B, MMP16, FUCA1, SH3KBP1, CCDC71L, ARSI, ARHGEF40, LDAH, TM7SF3, ZNF234, GAB3, NDST1, PTPRR, STARD13, UNC13D, CTC1, INA, KLHDC8B, HPS4, PTPRM, RINL, APOL1, GREB1L, XRRA1, ADAMTS12, PHTF1, BBX, PTPN22, TRIB2, ARB2A, ALDH3A2, ASB9, SHROOM2, AHDC1, ZNF571, ARG2, EML2, PRKAR2B, PTPN12, BICC1, PLXNB2, USP34, CPE, TMEM156, ZNF182, OXA1L, IL22RA1, LRP12, ARHGAP42, PLEKHA5, NLRX1, STC1, MAP9, PRR14L, MACF1, MARF1, CD163L1, TRPV3, VCAN, TRIM22, PAPPA, VSIG10, PORCN, ANGPT2, MPZL3, SAV1, CASP8, DSE, ARHGAP5, NUDT12, ADCK2, ODF2L, SLC8A1, SERPINE2, HOXB4, CDCP1, LCP1, CSF2RA, P2RY6, RADX, IGF2R, PRICKLE3, ZNF729, SZT2, SSH1, MSC, PRDM1, ZNF677, HTR7, SRBD1, SLC38A3, AARS2, ATP9A, IRS1, SHPK, KMT2C, KIF13B, CCDC117, CAMSAP2, ZMYM4, PRRX1, FAM184A, ZNF365, COL25A1, ZNF662, VDR, MAGED4B, GNGT2, LDLRAP1, OXCT1, ATXN3, PLXNA2, ALS2CL, TMTC1, ADGRL2, ABHD10, CEP131, ALG10, TNFRSF11B, PSME2, PRDM5, MRTFB, FAM217B, ZNF114, ANXA8, PAPPA2, CAD, ANK3, NRK, ZSCAN23, TARS2, TLCD1, FAM241B, RNF31, TBC1D7, ZNF98, ZBTB7B, TRPS1, FRMPD4, CRYBG2, PSMA6, BRMS1L, THBS1, ZBTB40, CBLN3, GCOM1, CARD6, DTD2, ATL3, YPEL3, FNDC3A, TRIML2, GPRASP2, RBBP8, SH3D19, VIPAS39, FDXACB1, SLC16A7, KLHL5, ADAMTS15, NFKBID, ISLR2, CCDC90B, ZNF613, RAI14, IFFO1, NAP1L2, INHBA, G0S2, ZNF879, COL4A5, LANCL3, KRT81, PRICKLE2, TAB3, LYPD8, SNCA, SLC16A13, PLAAT4, MED20, UFL1, KCNH1, MDN1, AMMECR1, PRR12, LHX1, RARRES2, NDST3, DOK4, QTMAN, APOBEC3C, SCLY, ATRNL1, SEMA3B, ALDH2, EHD3, ABCA7, ACOX2, TUT4, ANKRD44, PLXNB3, IRAK1BP1, SERPINB10, GPAT3, GSR, HECTD4, TSPAN5, COL8A2, GOLGA8A, ZNF324B, SEMA3D, SOBP, ABCB10, ADORA2B, MSH3, ATG4A, RTTN, PROCR, HS2ST1, XKR4, MOV10, HEATR5B, SPN, PNPO, ZNF235, FERMT2, FBXL4, GLCE, GBF1, KRR1, PARM1, PITPNM2, AREG, CYP24A1, MYH10, ZNF284, ADGRL3, CLMN, PCNX1, TSPAN1, DPP4, DSN1, CEP295, DYNC2H1, EVC2, FBXO2, TOGARAM1, KCTD12, SORBS1, FAM133A, SH3TC2, GALE, VNN1, GRIN2D, FHIP1A, SETDB2, RCOR2, MTHFR, EPAS1, CEP76, MAGEH1, KCNK2, MTHFD2L, SNX13, ENPP4, USP27X, TMEM87B, VANGL2, PGCKA1, FNIP2, MBOAT1, ATP2B4, HERC3, NEK4, GRAMD1B, SLC26A7, SACK1A, PMEPA1, YAP1, AKAP13, FCMR, WNK3, NCKIPSD, PAOX, TMEM135, EEIG2, UTP20, CBLB, CTBS, SYT11, DDB2, CCDC3, SANBR, MEGF8, ZNF32, UGT2B7, PCDHB8, TNRC6B, MSI1, MID1IP1, EBI3, CIMIP2B, QDPR, GPR39, TP53I3, ANPEP, POU2F2, STAT2, TM9SF1, HMGA1, PUDP, MERTK, ZNF248, MMP14, L3MBTL3, PIK3R3, PLEK2, CDC42BPA, PPM1L, DENND5B, ZNF585B, LPXN, TMEM132A, TANC2, DTWD1, GTF3C2, KATNAL1, MTUS1, GPR180, AP4S1, CYTH1, MAP3K9, SFN, ARHGEF12, RAC2, LPL, TMSB4Y, CD109, PDGFA, EEA1, ATL1, TSHZ3, HDAC7, ATG10, WDR17, SAMD9L, MIPOL1, TCEANC2, APOOL, SCFD1, KCNJ15, PAQR3, CCDC142, NACAD, IDS, ADGRF4, ITSN1, SLC6A15, ZNF391, ZNF827, MDGA2, DENND4B, HERC2, SRGAP1, ZNF747, NRP1, HMSD, SLC26A2, TEX15, NOX4, IL2RB, GFI1, SLC40A1, USP28, ZNF618, HEATR5A, STRN, CALB2, ABHD4, RAD17, PALS1, FUT8, SRRD, IGDCC4, IL24, EAPP, RAB39B, PIDD1, MYO6, CELSR3, TNFSF15, GPATCH11, FRRS1L, COL17A1, ERAP2, GIN1, ATP6V1D, INTS8, LRCH2, PTPRG, FRYL, MAN2A1, VPS13C, HTRA3, SLC26A1, PEAR1, PLCG1, COL4A6, ATP13A2, PARD6B, PDLIM4, PURG, ZNF335, FOXN3, SAMSN1, PIP4K2A, PCDH1, MBD5, NFATC4, FMR1, ZNF526, IFNLR1, LIN7A, CHST11, GMPR2, CTSS, SORL1, TOX2, SERPINB4, PHIP, ABCG4, KIF21B, CRYBG1, FOXE1, RAD50, IL31RA, PAPLN, UNKL, BTN3A2, FAT4, PRRT2, CALHM5, BRI3BP, MUTYH, CA8, ANKRD6, CRISPLD1, ZNF30, CEP250, SLC66A1, H1-0, MCAM, KRTCAP2, TRIM2, FBN2, ZFHX2, ARHGEF11, SLC5A3, SUSD1, DNER, CLK2, SLC25A45, TET1, PRAG1, KIRREL1, TNFRSF21, ITGA1, LGR4, ZNF660, ARHGAP26, APH1B, CDYL2, SERPINB2, SIPA1L1, RBP4, PPFIBP1, FNDC10, TTC28, KANTR, ZNF517, SPRY3, ADAM19, OTUB2, FRMD5, FHOD1, PKD2, ATP7A, AHNAK2, LAMA5, GSAP, CXCL6, PRORP, ZNF630, PTHLH, ZNF318, ACIN1, RIMS4, FAXC, EDEM3, PDE4B, SFRP1, TMEM79, APC, GPR68, SOS1, PDZD2, DTX4, ATP2B1, MITF, EDNRA, PTPRE, PLCG2, DLG3, SMCHD1, CA12, DSG2, PRDM15, SH2D2A, IGF1R, PBDC1, CEP290, DDX60, SHROOM3, MAML2, RAG1, F2R, STYK1, SYTL1, PPP1R12B, IL7R, SDC3, TFEC, SLC22A15, RRM2B, ANKRD50, LYPD6, GXYLT2, TNRC6A, SLC26A6, SEMA6A, NRCAM, FLT1, KIAA1549, ZNF41, MED12L, TRPC3, HARS2, PPP1R3D, C2orf72, HARBI1, FANCM, FBXO46, NOTCH2, SERPINB7, ZNF774, IPO8, RBM26, P4HA2, DOCK10, MAP6, ZBTB47, RTL5, AP4M1, FAM221A, WNT5A, TET2, MMD, NOP9, SIPA1L2, TIE1, SAMD9, STK32B, VWA8, HMGA2, ZC2HC1C, RABGGTA, MMP9, RASSF2, SLC11A2, ZSWIM5, TBC1D8B, NCOA1, GJD3, ARVCF, PIGV, CCRL2, C3, SLC60A2, CXCL1, SECISBP2L, EXOC3L2, LRRIQ3, BTBD8, CEP192, TINAGL1, CIC, BANK1, MAST2, LUM, DYNC1H1, CRABP2, ABCC3, NCOA2, TCF4, ZNF813, PLEKHG2, LAMA1, CACNA2D1, GXYLT1, CARMIL1, ADAM22, PRDM10, TNS2, AGGF1, RPAP1, TPK1, FOXP1, GLMN, CORO1A, TRERF1, RHOF, STRA6, IL1B, SPTBN2, SLC35E2B, NPAS2, DOP1A, DCBLD1, TIRAP, DGCR8, ZNF512B, NAV1, PARP12, SPRED3, CEP15, BICRA, ZNF22, PRMT5, PTPRU, TBC1D32, MAVS, MAGEA10, TMC7, EPB41, CDC42BPB, RFFL, ZNF483, F2RL1, USP46, RGPD5, FADS1, TTLL4, ZFAT, PREX1, ASCC3, STRN3, NOVA2, CD302, COL16A1, GUCY1B1, NTM, LRFN3, EYA4, AP1G2, JAG2, DNAI3, TGM1, ADSL, FBXL19, TMX1, ZNF99, HOXB13, CYP11A1, FMNL3, TGFBR2, ARHGAP32, CASD1, SMARCAL1, POLR3B, PXN, C6orf47, ENPP1, GALNT1, TRIM9, TGM2, TMEM131, NR3C2, RPS6KA6, MLLT11, CRPPA, GREM1, PTGS1, NETO2, ABI3, HPSE, IL36G, RFC5, RASGRF1, BLTP1, CXCR6, SLC29A2, KDM5D, EPB41L3, ARHGAP29, TAF6L, PUS7L, DHRS13, PDE4D, TTC9, FMN1, DST, FBXO33, PID1, TIMP3, TAP2, FAM227B, ABCA12, RALGAPA1, EPS8L2, RTKN, DEPDC5, SYNJ2BP, NOTCH3, ZNF691, CES3, HEMK2, METTL8, MYCBP2, CYP26B1, CCDC9B, LMCD1, MRPL53, MAP3K4, RAD51D, DOCK9, EHBP1L1, MGAT5, FBXL13, TMEM86A, AGO4, ZNF891, CPNE8, ACVR1C, KBTBD11, SRPX, SNX27, TGFBR3, PHKA1, GTF3C3, TMEM92, IRF9, TMEM158, NBPF14, GPR85, FMNL2, BRD10, TRIM5, APOL3, CCNF, ZNF236, GIT2, N4BP2, B4GAT1, GRIK5, LIMS4, TMEM17, INSRR, ADPRH, DMXL1, PTPRN, ZBTB14, DGAT2, TNFRSF11A, SOCS5
